Gene lists read by software from the paper's tables and supplementary files (Rummagene). Names were converted to human gene symbols, whatever the organism studied; row order is not kept.

Genes (14): PPP3CA, DOCK4, THBS3, SELENBP1, TRIL, LMO4, HECA, EZR, BIN1, H3-3B, NRIP1, SMARCB1, PIK3R1, SLC2A3
Column: v1.xml-TABLE_I-Gene

Genes (23): EZH2, PRMT1, ACTL6A, PHF21A, SMARCC1, HELLS, HDAC2, SMARCAL1, SETDB1, CHD4, PCGF1, HAT1, HMGN1, HMGA2, ASF1B, HMGB2, ARID1A, BAZ1A, SSRP1, NSD2, CBX7, RBBP4, CHD1L
Column: v1.xml-TABLE_II-Gene

Genes (19): FGFR1, CDK1, TUBB6, POLD1, CDK4, RRM2, POLE2, CHEK1, HDAC2, DHFR, ABL1, AURKA, SMO, CDK2, TYMS, AURKB, RRM1, IMPDH2, TOP2A
Column: v1.xml-TABLE_III-Gene

Paper: PMC4681512
